Gene lists read by software from the paper's tables and supplementary files (Rummagene). Names were converted to human gene symbols, whatever the organism studied; row order is not kept.

Genes (9): CXCR3, CCR2, CXCR2, CCR7, CXCR1, CCR5, CCR6, CCR4, CXCR5
Column: v1.xml-Table_1-Receptor

Paper: PMC4314384
